Gene lists read by software from the paper's tables and supplementary files (Rummagene). Names were converted to human gene symbols, whatever the organism studied; row order is not kept.

Genes (17): LAMC2, HP, CEACAM6, BGN, TMEM178B, PRRC2A, CEACAM5, IQGAP1, GAA, LAMA3, KRT8, AOC3, COL6A3, COL6A2, DCN, KTN1, TNC
Column: pr4c01063.nxml-Table_2-Unnamed_1

Paper: PMC12053933
